Paper: PMC7025553 (part 2 of 2)
Gene lists read by software from the paper's tables and supplementary files (Rummagene). Names were converted to human gene symbols, whatever the organism studied; row order is not kept.

Column: Table_2.XLS-Sheet1-Unnamed_15
Caption: them, 1401 DEGs were upregulated and 1211 DEGs were downregulated in the KO-41 cells (**Supplementary Table S2**)  Click here for additional data file
Genes (2139): GPR3 SLC16A6 DNAJA3 TAS2R5 CLTB SCD DARS2 HLX ZNF699 ZNF697 ZNF480 RGS3 RPS6KA2 SLC11A1 MFGE8 SDHAF4 AMZ1 FKBP7 EPOP NR4A2 MED20 TRIM2 FGFR3 GBP1 APOL1 PTGER2 FGFR1 DPF3 ERAP1 MACROD2 PES1 ACTN4 PNPLA8 RGS17 LHPP IFI27L2 RAB15 DRC4 SLC1A4 ARMCX6 ANO9 SSBP2 ACAP1 CXXC5 TERT SH3BP2 CRLF2 ZNF605 ZNF114 DENND2D PIGQ SUSD5 APOL6 CHRNA10 PRKCI MFAP5 ST7 SH2D5 CENPH RUVBL2 C1RL TRPC1 FHDC1 SAMD5 SLC7A7 EOMES GTF3C6 ANO1 FAM228B FGF21 CASP10 MRPL1 BNC2 C22orf23 OVOL1 ZBTB3 MAST4 NEGR1 HSPA8 HOXB8 SLC9A7 NELL2 DEPP1 ZFHX4 ISG20 HS1BP3 P2RX5 CGA LRP1 RAB3A NEK11 JAK3 SYT7 PCBD2 RNF213 ADM2 KLHL33 IFT46 PYCARD ZNF483 MAEA CSTA HMGA2 H2AX NPTX1 IL17RC PAQR8 CEL YIPF4 RTN4R COBL GABRQ CD177 ZNF326 FOXO4 ERAP2 ZNF555 SUSD2 EDA ADAMTS14 SIRT4 BMF PSME3 HASPIN ETS2 ANOS1 ODC1 CSRP1 FOSL1 MINAR1 HBP1 PPP5C LTBP1 KLHL30 KLHL35 RANBP10 WHRN EME2 FCGR2A SRSF1 MMP7 PSG6 TTC39B DUSP10 PDE2A TPPP SEMA5A CDCA5 ARHGAP25 PSMB9 IL1B FNDC10 TCP11L2 LRRC34 FAM111A EZR ADAM32 MEA1 EGLN2 FGFR4 SLC39A4 SLC2A12 HNRNPUL1 SQLE DNAH10 GREP1 TOMM40 TRIM54 SLC9A9 FASN CD101 IRS1 ZNF512B WNT5B URB2 FYTTD1 RGS4 UMPS RRN3 VEPH1 IQGAP2 HDAC5 HID1 ZNF408 DDX10 NME3 CYP2D6 EI24 DNAJC12 HRCT1 PADI1 TMEM71 ACKR3 KLRC2 CYP2S1 FABP5 PDPK1 MNS1 MFSD2A LCMT2 BACE2 SLC9A5 GADD45B ABCC2 SRPX LTBP2 CAMK1G ST6GALNAC6 ITGAX CCN5 SOX6 FSTL1 RASSF4 TENM2 YJEFN3 SLCO2A1 CALCOCO1 STXBP6 RB1 TMC8 FZD10 RHBDL1 SULT1E1 MN1 PGAP4 SLC8A1 YPEL5 NOL6 GINS2 COA7 RELN EMC8 CSPG4 ALDOC PHETA1 STAP2 PLEKHF1 EML1 RAPGEF5 SEPTIN3 AP1S2 AOX1 PLAAT1 NXNL2 POF1B RUBCNL TRPV4 ACER2 HSD17B1 CEP112 ZXDA NHERF2 PEX5L SLC7A6 CTSS TLCD1 SPDL1 PADI4 ADRA2C DTNA RNF122 DCLK1 DLX3 ELAC2 NCF1 MAGED2 FKRP RHOU SNRPB RCOR2 ISM1 C1QBP TRMT6 N4BP2 ZNF473 PPRC1 FBXL15 LAG3 RASSF6 NIPAL2 TUBA1C SRGN LANCL1 STRA6 EIF6 SLC16A14 NOP16 TMEM116 SLC66A3 CLPTM1 FNIP1 ADA CARD14 ALPP ATP2C2 TMX2 PLCD1 ISL2 REEP1 PDLIM3 ULK3 MAFA DGKD TAF7L PLCH2 ZNF630 PELI1 MYO1G COXFA4L2 DNAJC6 COG2 MTHFR CD163L1 SPRY1 HNRNPAB POLR2L RIMS2 ZNF804A KYAT1 SLC38A10 MMAB EHD1 ABCG1 EML2 SOCS2 SPAG4 WDR45 CPT1A BBS4 UNC5CL GEMIN4 BICDL1 KAZALD1 IFT88 RNF40 TRIM4 RUNX2 VPS35L PCYOX1L HEG1 FZD5 S1PR5 PSPH MOAP1 GSDME CCDC34 KAT14 CREBRF SCGB3A2 SARM1 CLIC3 ARHGEF40 CBR4 TMEM150C UNC93A ANKRD36 USP13 AKR1B10 NAP1L2 PRMT5 WIPI1 PGBD2 HOXA13 CALCOCO2 PDE9A CLEC2D KIAA0040 HTRA3 OSBPL7 CYP4F11 PLA2G6 BRCC3 SEMA3D XPO6 ATP6V1C2 PRICKLE1 CLGN KRT13 PPP1R9A CACNB1 SAT1 MCAM ESM1 SH3TC1 FAM124A MTSS1 ZNF235 POLR3H UBN2 PCDHGC3 FST C18orf54 EPAS1 LTA4H CTH MANBA FERMT3 MISO1 DNAJC11 NLRP1 HGH1 HNRNPM TP53I11 TMEM120A MYBL2 PIP5KL1 DIO2 PRAME KLK11 PAPLN ZFYVE1 S100A4 TOM1 MFSD11 ALPK3 MXD1 SNCA S100P RAB17 MPZL2 AHNAK2 BRMS1 SATB1 ATP2B4 CHORDC1 GJA3 MAN1A1 SMAD9 NCAPG TEX30 COL5A2 CTU2 ZEB2 INPP5J IL11RA HMGCR HNF4A GAS1 MAOB CFAP74 PDZD7 ZC3H12B APBB3 POU3F2 ABCA7 ACP4 KCNQ5 CAPN15 NCOA5 TYW2 LPL GNG7 FLNC TLCD2 RAC2 DISP1 CCDC87 NUDT12 MOCS1 CXCL2 NT5E SYDE1 ACADS SLC30A4 AKR1C1 ROS1 DOCK3 PLIN4 PROM2 LRRC15 UCP3 OPTN ASAP3 FAHD2B CA12 ZNF484 NPAS2 CLCNKB C15orf61 MRTO4 CLDN9 ZC3H6 PSMD2 ALX4 CLUH KLHL3 FBXO36 ANK2 NINL OBSCN STOM PROCR CPA3 ERFE PFAS PHGDH C3 BCAR1 TLR4 AIMP2 SRRT ZNF649 KIAA0513 CPNE7 DHRS2 SREBF2 ABCA10 SLC7A11 MRM3 UBOX5 DLG2 EHF ODAD2 CDH23 ZNF703 PAF1 SLC19A1 TBC1D2 CCN2 ZNF711 CORO2A SLC43A2 NPL SEMA3F NEDD9 PCBP4 THBS1 DSG3 JAK2 ANKRD36B SCART1 SUPT5H MYO7A ALDH16A1 RASSF9 FRK EXD3 CIMAP1C ZNF404 PAG1 MASP1 CHAC2 RIBC2 SMIM10 CCNA1 BDKRB1 HES6 HOXC6 LURAP1L RPF2 NUPR1 STARD9 KRT6B KIAA0319 PTPRM FN1 BAG2 MCF2L RGS9 LDLR SLC44A3 NDRG2 HDX MTMR3 LRRN2 NOC2L RSPH3 HTR7 CFAP44 ARHGEF37 WFDC3 POLR1G UNC5C AEN LUM CREB3L3 MAST1 NTF3 SERPINB3 CNN3 ATOSB IFITM1 CCDC7 B3GALT6 CENPN OPN3 BCL11A FAM171B ADCK1 MST1 FRMD3 STARD5 NMRK1 MINDY2 NCAPH TTC21A ACP3 HCAR3 GNAL SMIM1 MAGEA1 CREB3L2 HIP1R PLSCR4 ATP8B4 MX1 WDR62 TPBG CEP44 FAT4 INSIG2 LNX1 ABCB9 PXYLP1 ELOA DNAJC15 STXBP5L PRKN KLF4 ESCO2 DMBX1 E2F2 ZNF397 NT5DC2 KLHL13 GLYR1 RRP15 SLC16A12 C1R TIFA RAB3B CHPF CCPG1 RASA4 JMY TFPI2 AGMAT DYSF TWF2 ATP6V0D2 PHYHIP LYPD6 PCLO TASOR2 AP5M1 ADAMTS16 PMM1 PGP IL33R NGFR HSPH1 KCTD17 IRAK2 NPC1 NAT10 COL9A2 PCSK1 PLAU PRKAR2B FAM111B TMEM263 SSH1 TMEM52 SLC9A3 FHAD1 HIVEP3 PCK2 GBP2 ZNF71 GALNT18 GNA15 KCNMB4 CDH4 KLF9 C1orf53 MAML3 CDKN1A SFXN3 MAB21L4 ESF1 C1orf115 ANG GTPBP4 ZNF736 NRIP3 IFI44L LRIF1 KIAA1614 ZNF501 PRDM9 PSG2 COL8A1 SOX9 POU6F1 NAALAD2 MCTS2 AMY2B NDUFA11 CCDC86 FBXO4 FOLR1 PYCR3 RHNO1 CFAP53 MTURN ITM2A ATF5 STN1 HTR3A SERPINF2 AP4S1 SLC25A27 DHX9 P2RX1 PTGS1 PYGO1 CCDC88B BIRC7 ZFP90 SNAI1 IQSEC2 INSYN2B GALNS ERO1B ADM5 SPRR1B ANKRD39 SSTR1 BBC3 ASS1 GLRB PPM1K RGL3 DCAKD CCN1 SHISA2 PSG11 ZFP14 LDAF1 ARID5A RASL11A ARVCF ALKBH7 PRICKLE2 UGT1A6 DORIP1 NOL11 TTBK2 LMBR1L TTYH2 OR2H2 XBP1 GHDC FAAH2 MYH14 EIF4G2 TSSC4 STIL RASEF ANKRD1 TIMM22 RNF125 PXK GRAMD2B LANCL2 RPE65 CDK5R2 ABCA2 AADAT KDM7A BOP1 DFFA DPAGT1 ATL3 TRANK1 SORCS2 SCAMP1 RTN4RL1 TRIM28 MATN2 RASGRF2 TRIB2 RAB26 SULF2 SMIM3 TFR2 IFI27L1 TMEM42 SLCO1A2 SF3A3 SH2B3 TMEM38A TMEM11 PLB1 WDR74 PLA2G12A SLC2A5 PCOLCE ANKRD44 TRIB3 ZP3 EIF2AK3 SOX17 CIMAP1B LRP4 GM2A LPIN1 PCSK4 SAMD11 LMLN FANK1 SPEG SYT8 CRIP2 HES2 RAPGEF4 STC1 KIAA0825 PAIP2B SYNM KCNMB3 SURF2 OSR2 IL17RE TP63 TRIM7 KRT81 CCDC33 ZNF554 ANLN ZNF544 SCARB2 ANK3 WNT2B FUT1 DIP2C EDN1 PDE7B GASK1B CLBA1 ARMC6 MPP7 TIMP4 AIG1 CHST2 ATP6V0E2 RAB3D PNPLA1 FARP1 YIPF2 EFNB2 ZNF146 PRSS8 GRB7 C1S OR11H7 SH3RF2 CHRNA9 POLR3F BLACAT1 SERTAD1 CLCN6 SCN8A EIF4G1 ERMP1 PKMYT1 CDK18 GGACT REPS2 DHX34 DENND11 ARHGAP31 CCT6A AOC1 TUBA1B PTX3 TUBA4A DNAJC30 ALG1 FBXO32 HERC5 MAP1B IDH1 H2BC21 PI3 FTCDNL1 GRPR MAFB ANXA6 ACSF2 CCNF UTP4 GXYLT2 FBLN2 SLC16A13 KREMEN2 C9orf72 EPDR1 PHLDA1 RTN1 CCT3 ANKRA2 WDR46 ERN1 MCRIP1 TIGD1 BCL6 MYEOV APOL3 DNAJB5 CLIP4 ULK1 MORC2 SLC67A1 PTK6 WDR19 CTC1 IGIP CEBPD ADGRA2 GRWD1 BACH2 ELMOD1 CSF1R MYOM3 ZNF514 FXYD3 GLIPR2 HNRNPU G0S2 CAMLG HEPHL1 MDGA1 IL22RA1 GABRA3 LOX STRIP2 NRBP2 FDFT1 AATF PKD1L2 ALKBH8 MXRA7 ABHD12B NKD2 GSTT2B TMEM216 ARHGAP30 GCNA POLM HYLS1 MRC2 ALDH1A3 CCRL2 MPHOSPH10 HCAR2 EFNA2 AKAP5 RSL1D1 PCNA OCIAD2 RHPN1 KLHDC4 SSC4D SLIT2 PPME1 CFH IDI1 PMM2 CTIF GCNT1 ITGA1 SEL1L3 MUTYH ELMOD2 MAGEB17 OR2A7 SIPA1L2 CLDN16 PLA2G4B WRAP53 DUSP19 MED11 WDR90 GCOM1 PNPLA7 CLTCL1 MXI1 LYPD5 DOK4 PDP1 F3 TP53INP2 DNASE2 SFXN2 RBM14 PIGW FRMD4B REL ZNF486 RSAD2 TMEM269 RRAD JAKMIP3 DDX56 EDAR PLAUR IL1A CDKN2B CTPS1 ZNRD2 GSN EBNA1BP2 ELF3 POSTN LASP1NB BACH1 SRM FAHD1 SENP7 PIK3IP1 C14orf132 BDNF UTP11 RARRES2 KLF7 AUTS2 TNFRSF10D DLC1 PDE1C FGF1 SEMA6C CD44 RUVBL1 ZEB1 TMOD2 CREG2 EVA1A OGDHL B4GALNT1 ELOVL7 MORN1 CDH1 CLDN1 RAB7B IFITM2 SLC26A6 IMMP2L CYP2R1 FAM114A1 SPANXB1 STAT4 GPI GIPR CCL5 KIF1A SOCS3 PDE3A EPHA1 MICU3 GPRC5C NPNT RAB27B CLSPN COL9A3 ECM2 NOXA1 EPOR LYPD3 HORMAD1 GNL2 FBXL20 PSMC4 GLMP ZWINT PIP4P2 TTF2 BCAN NEK8 SYNGR1 GLI1 SERPINH1 CAPN2 KLK5 JUNB EIF4E3 HLF APOBEC3G RGMA ARHGAP39 JDP2 KRT4 POLR3GL NLGN1 FOXO6 INKA1 STAG1 PSMC6 SLC25A42 DKK1 FAM167A RBM42 MMD ROBO4 NOP56 TRIML2 MPST GNG4 UTP14A IBA57 NLGN3 ANKFY1 ABTB2 CACNB4 SUGT1 BEND3 BMP6 NXF1 HCLS1 UBE2B RAB27A RBCK1 SLC5A6 PWWP3B SAFB2 TFCP2L1 NEU1 AMDHD1 CBLB TMT1A PRODH GFM1 KCNS2 HCFC1R1 ANXA2R ALYREF MCEE ARMCX3 PALM PBDC1 LYPD1 PDCD5 POLR3G MRPS12 TACC3 H1-0 PARP11 KPNA3 NPY4R NATD1 OCEL1 MAPRE3 HSD11B1 SLC2A3 KCNH4 PTPRZ1 EPHA4 CNTF ZNF202 CLTRN PLA2G4D GARNL3 SLC1A1 DNAJA1 PSMD12 H6PD IFIT2 CALB1 NREP KRT16 TNS1 CARS1 ERP29 CLDN7 HOXD8 LCA5 TRIQK KCND1 ZNF594 HAP1 PCBD1 TPRG1 LAMC3 LRRC3 HMGN2 NEXN GLRX RXYLT1 MYLK2 GOLGA2 RGS7 TGFB2 CTSO CDCA2 SESN2 BTC WDR31 ABCA5 DTX3 GPRC5B MAP2K4 EFHD1 ABCA13 FAM219B CCND1 BTBD6 ANO8 MAB21L3 CPAMD8 LMF1 CISH PWP2 KLK6 ZNF296 EEIG1 KLHDC7A FLAD1 OSBP2 TCIM ETV5 MMP1 ATOSA HDAC6 DDX27 FARS2 FAF2 HRK HSPBP1 FRMPD2 CD22 HES4 MAGEA4 HES1 CENPB YPEL3 MOSPD2 GRAMD1C NR2F2 H2BC9 CAMK2A MSMO1 DLX4 GSTT2 MAGOHB BLNK GEMIN5 ABTB3 SART1 THAP12 NEURL1 STK17B SYK GSDMD INSIG1 TNFRSF9 SHFL RRS1 CDIP1 USP7 TMCC2 PDE8B MAK SH2D3C ST6GALNAC1 CCDC71L LARP6 KRT15 SNRNP25 BTN2A2 GRID1 PHC1 SFTPA1 CORO6 C19orf47 ZNF843 CCDC28A MYPN F2RL2 RAB36 RYR2 SLC12A8 SGPP2 SAMD15 LAMB4 TTLL3 CALM1 GAB2 NOTCH4 SHCBP1 FAM78A WDR77 S100A13 PRSS22 RHOQ MBNL3 RPL26 UTP20 MAT2A PSKH1 CUL7 CCDC69 C20orf96 NOMO2 FAM227B KRTAP2-3 MUC16 STARD4 GINS3 GFPT2 PSMC3 MAF HSPG2 IL6 SYTL2 DENND2C SCFD2 RETREG1 FAM78B MRPL47 KRTAP4-8 TNNT3 GPR37 JMJD7-PLA2G4B ISYNA1 BDKRB2 TMEM53 CHSY3 GSPT1 NHLRC1 ZNF440 ZNF493 SH3GL2 BDH1 SNTA1 GPR68 HSH2D ANKRD29 DDIT4 POP1 SLC20A2 EARS2 BBS12 FOXA2 NKX6-1 IFITM10 STAT2 NALCN RORB ACP2 SNX5 OXTR LAT2 RBM43 ZDHHC11B PDGFRB TCF25 AADAC SCRN2 C12orf76 DACH1 ADRM1 MUC4 CFAP57 MAMDC2 RAB33B PDSS1 AASDHPPT ZNF48 PIK3AP1 OPLAH DALRD3 ATAD3B BHLHE40 LGR4 SAA1 MR1 POLR3C KLHL41 ANPEP SERPINB13 MEMO1 IL20RB CALHM3 PTGFR ALPG KCNS3 HSD17B7 ALS2CL GALNT9 ANKRD65 P2RY1 SORBS1 MAP3K7CL ADSS1 PLLP SLC4A3 TMEM92 ZNF777 DDX28 DNAJB9 HSD17B3 DHX37 SULT2B1 TLE4 CREBBP EBF4 CYP1B1 ADORA1 TLL2 TSPAN12 MRPL49 IP6K3 EYA2 LBH ALG5 SACK1D MPDU1 AKR1B15 LPAR1 CAMK1D U2AF2 ZNF2 TRPM2 NOP14 PABIR3 CCDC85A AMTN SYNJ2 KLHL4 ZNF280B ENTPD8 IL15 STAT5A CDCA8 SEPTIN10 B4GALNT3 ADAMTSL4 OSGEPL1 PSMB2 KRT8 MRGPRF GPATCH1 FLT1 RNF215 ADAM19 MLXIPL NR2F1 TMEM9 AGR2 CNTNAP1 KPNA2 CRAT HOXB4 PIERCE1 ZNF705D P2RX4 HYKK RNF144A LRRC49 DEPDC4 PAK1IP1 SAAL1 RPAP2 PDCD4 VIT VGLL4 FRAT1 ESPL1 NLRP10 GOLGA8G ACVR2B ATAD3A MILR1 OSBPL1A SGMS1 NGDN MPHOSPH6 PPARGC1A COL1A1 CALCRL CLDN4 RRP1 ZBTB32 ACTBL2 GABARAPL1 ALPK1 ATP1A3 ZNF771 TXLNG ALG8 RNF152 AGBL2 ATP2A1 SLC25A33 MCF2L2 TSC22D3 ALOX12B LRG1 SBK1 PCYT1A GABPB2 CABYR PPP1R15A TSSK6 DMRTA1 SPATA33 TOX2 CRELD1 AURKB THRB KNDC1 CLDN23 SLFN5 IL17RD MAPK15 COL6A3 FMO5 TOX LBR TXNDC17 ZNHIT2 ACSS2 SEMA3E CYP51A1 IL1RAP CGGBP1 ZNF467 GLT8D2 BBS2 ANGPT4 DRAM1 SCD5 KIF13B PAFAH2 ACTL8 VLDLR KLHDC8B TMC6 ARHGAP26 DYNLL1 CSF1 INHBB ACBD4 PVR HYAL1 ZNF385A VSTM1 PBXIP1 LARGE1 COPS3 ORAI3 HHLA1 WDR91 GRIK2 PADI3 MVK GTSE1 HSPA1B PPM1M NGF CEP89 YPEL2 SNCG LSAMP LRP3 GPR155 RHOV C2orf78 TMBIM1 CCDC190 DNAJB11 KALRN CCR3 BTG1 CFI CAP2 NEFL METAP1D IL1R2 IL32 RAET1G EIF3J RAB5B NR5A2 SYT1 NRXN2 SQOR SPARC ABHD4 VWA7 ALDH6A1 PXDN ALOX5 F2R GDF15 TBX3 FOXE1 VWF POP4 CPA4 APLP1 ULBP1 WBP1 ALDH3A1 ASTN1 KIAA1549L SUSD4 UQCC4 DDIT3 PDPN NEBL CTRB1 DLL1 CAVIN3 MOSPD3 NINJ1 ABCF1 PLEKHH3 SKIDA1 ZFP36 C1orf21 CCNG2 SPRY4 USP30 CA9 AASS RPP40 AMIGO1 HEATR5B CNTNAP2 TSPAN6 PRKACB ZNF862 MCM9 PRR16 JPT1 CCDC97 PTPRE ANKRD36C BSN LRRC61 TSPAN1 TMEM8B MAGEB2 TRMT61A POLR3K THAP6 MGMT SH3RF3 GSTM4 PSMD13 STING1 DGCR6 NOTCH3 EVI5L NUP98 CCDC146 MACC1 GLI2 ARRB1 PSG5 TPM3 C3orf18 ZMPSTE24 BICDL2 KATNAL1 TCN2 CHMP6 RIOX1 ENKUR MXD4 NDRG1 OLFML2A MAP3K8 RAB6B ESPN SKA3 BYSL PGGHG ENTPD2 LMTK3 ITPR1 SHISAL1 RRM2 STARD13 ZSCAN12 TNC ICAM5 COPZ2 CFAP58 MIX23 UBA7 KRT14 NIPSNAP1 TBC1D9B RGPD2 RPL36A KISS1 TCF7 COPG2 ID2 DUSP2 STK32C MICOS10 FBN1 RPUSD1 PCSK9 TOE1 FHL1 DPH2 PAN2 FUS CMYA5 TUBB4B RHOBTB3 RRAGD HMSD FOXF1 JAG1 HDAC11 FAM222A CNTNAP4 CIP2A SDC2 NKX2-5 HIBADH NEURL4 SULT1A1 MCM10 VWDE COL5A3 GPRASP2 ZNF100 ZSCAN5A ANXA9 MYORG PRR7 MCTP1 ZNF469 BAIAP3 NKAIN4 SPC25 NFE2 ROBO3 HMGCS1 SIRAL1 FA2H PLEKHH1 ZC3H18 TIGAR ZSCAN2 UHRF1 APOBEC3F POMGNT2 IQCK PRPF19 SH3PXD2B PSMC1 CYTH4 MLKL CSRNP1 EEF2KMT CCDC136 PGAP1 VAMP4 NOSIP FJX1 PHF7 TBC1D10A LSG1 SCN3A MMAA NME4 FDPS HEY1 PDE5A PNO1 MIMS2 CD70 PNRC1 KHDRBS3 UTP15 CYP24A1 NUFIP1 TUBB H1-10 ZSWIM5 NGEF FOXM1 ESAM ABI3BP MGAT4A SMIM14 KLK10 INCENP GPC2 TIMM50 CMTM8 TP53INP1 PLD1 SMCO4 ZNF674 CARD19 IFT70A PSAT1 SLC27A1 LETMD1 TSR1 CREB5 LIPG NAA40 DRC8 SOX5 ITGAE GAMT NUDC MBNL2 SCO1 PHRF1 INPP5D E2F8 ATP7B ZBTB20 POMZP3 RYR3 DUSP1 TNFSF18 GAL3ST4 CA14 SGF29 DQX1 CHAC1 FANCA POLR2A SEC24D DDX19A DIPK1B PCDHGA11 CNRIP1 CLIP2 TFB2M ZNF629 IL7 VAT1 FOXC2 SCEL C1QTNF1 PPP4R4 WNK2 EIF2B3 CFAP69 TOP3A DDX60 CA13 BICC1 CDC45 ZNF641 DCAF4L1 OAS1 RAPGEF3 TBX18 FBXW8 CSF2RA ZBTB2 MPP4 CASP1 RDH13 GREB1 C1QTNF3 NOP2 COX6B2 TESK2 STARD8 SESN3 UBE2L6 FCRLA OGFOD2 FAR2 CCNE1 BTG2 CYBA FERMT1 PRPH MCOLN3 ADGRB3 CADM1 MVD ZNF91 TCHH C4BPB NRP1 ZBTB10 IFIT1 FGD3 PUF60 DPF1 SHOX2 EPN3 PKP1 ACSS1 C12orf56 LEPR NSF CXCL1 CLCF1 TDRP PEX6 CFAP157 FXYD5 GSDMB SLC35D2 GNE ABTB1 PLK1 KLHL24 HMOX1 ACACB SLC2A1 TSLP PNPLA3 CARF TKT TCEAL8 FPR3 CMPK2 NPTXR XCL1 KCP TIMM10 HESX1 PITPNA ERCC5 RFTN1 ANP32E MAST3 STARD10 LTV1 ZNF704 DCTPP1 CHAMP1 EML6 CBX7 MKNK2 CDC20 ZNF277 AKR1C2 ZC3H4 CYBRD1 PPP2R1B POC1B SRPRB LHX2 IL31RA NDUFAF4 PMAIP1 LPAR2 PRKCH CEP41 CXorf38 SRSF6 NAALADL2 CERCAM TMC5 SLC47A2 C1QTNF6 FBXO25 AMN1 TEP1 ENDOD1 TENT5C DPYSL2 GEMIN7 ZNF239 NETO2 STAG3 NRGN SPHK1 PHAF1 INHBE GPATCH4 MANSC1 VEGFA MTMR11 TRAF1 RRP9 LRP1B ACAD10 ALDH5A1 ABRAXAS1 TUBB2A GABBR1 SERPINB4 TP53 NUP153 PGPEP1 MAP2K5 NEK7 HAPLN3 FGF19 MMP14 NRP2 EPHA2 AOAH CEBPB SLC35G2 SPEF2 HSPA1A FGF18 RHPN2 CRADD PPP1R3B ARHGEF10 ARG2 CNTN1 TP73 NEURL3 HYDIN CDKN1C ECM1 ADAMTS12 TRAM2 DUSP16 PPARA ATG16L2 PPP1R14C PRMT6 ARHGEF4 TTC32 KREMEN1 DAPK2 NFKBIB SLC2A9 PCDHGB7 PELP1 HSPB8 SHOC1 SOX15 FGFBP1 IKZF2 DEPTOR CTCF BDH2 TTC5 NID2 LRRC75B SLC35F3 ASNS ZNF558 CHLSN KLC4 CATSPER3 PSMD8 LRSAM1 STIP1 CAPS2 ADAMTS1 THSD1 NECTIN4 RASD2 IGFBP3 PARP16 CPM TMEM201 PLCB1 TNFSF10 TSPAN15 ATP8A2 PCDHGA12 NYAP2 HSP90AA1 NR4A1 SRGAP3 SERHL2 TOMM5 CCDC62 GDPD1 NUP62 PSD3 SEC14L2 SCNN1D DUSP4 NIP7 NFASC MYBBP1A KCNK6 MYO1D LMO1 IL15RA SNPH HOXB9 ZNF280A SRCAP RFLNB DNM1 MICAL2 HDGFL1 KANK1 DOK3 PRPF3 NTN4 INHBA CSRP2 FBXO48 MKRN1 MYCL POLI SF3B4 ACSL1 ITGAV DNTTIP2 EDEM1 PPFIBP2 KIF21B SGTB ATP6V0A4 CAPN8 PSMC5 DDIAS DGKB PSG1 CDKN2C ARFGAP3 DAB2 MEX3B FUBP1 ACAT2 ADCY6 DEF8 BMPER ZBTB42 CFAP251 MAGEA9B LRP10 MMRN2 PRTG RRP12 MAN2C1 DIDO1 CRISPLD2
